Source: Rummagene, which extracts columns of genes from supplementary tables. Genes are given as human symbols even where the study used another organism, and not in the table's order.

Genes (21): FKBP4, RUVBL1, S100A11, MCM3, RAB5C, UBE2L3, HNRNPK, PKM, GAPDH, XRCC5, HNRNPA0, SHMT2, NPEPPS, EEF2, EIF6, NOP2, HNRNPA1, ENO1, KPNA2, DDX5, SSB
Column: mmc2.docx-2-Gene

Paper: PMC6529774
